Paper: PMC10569482
Gene lists read by software from the paper's tables and supplementary files (Rummagene). Names were converted to human gene symbols, whatever the organism studied; row order is not kept.

Column: Table1.docx-0-Symbol
Caption: Click here for additional data file
Genes (176): A2M ABCC3 ACHE ACTA2 ADAMTS15 ADAMTSL4 AGT ALS2CL ANGPTL4 ANXA2 APLNR APOBEC3C AQP3 ARHGAP36 ASL ATP8A2 B3GNT4 BCL3 C7 CAVIN1 CCDC80 CD82 CD9 CDKN1A CELSR1 CFLAR CHRD CLCF1 COL3A1 COL5A1 COL7A1 CORO2B CSF1 DCN DEPP1 DKK2 DRAM1 ECEL1 ECM1 EHBP1L1 ERVMER34-1 EVA1A EVA1B EVC2 FAM111A FAM20C FAM89A FBXL7 FGFRL1 GABARAPL1 GBP2 GJA1 GLIS2 GNG3 GPC3 GPRC5C GRIN2C HGF HMCN2 HS3ST3B1 HSPB7 HTRA1 ICAM1 IDUA IGFBP3 IGSF11 IL13RA1 IL13RA2 INPP1 INSRR ITGA5 JDP2 KCNAB1 KCNG1 KCNMB4 KIF1C KRT18 LAMB3 LAYN LCAT LGALS3 LHFPL6 LOXL2 LRP4 LTBP1 LTBP2 MAB21L2 MAP3K6 MELTF METRN MGP MMP11 MMP15 MOCOS MOV10L1 MR1 MST1 MSX2 NACC2 NEDD9 NIBAN1 NLRC5 NOL3 NOTCH1 NTRK1 OLFML3 OSGIN1 PAQR6 PGF PHLDA1 PHLDA3 PIEZO1 PLA2G4C PLAT PLPP4 PLPPR3 PPP1R13B PRR16 PTGER2 PTGS1 PTPN14 PTPRB PTPRE RBPMS RENBP RET RGS11 RGS3 RHBDF1 RHOC RNASET2 S100A11 S100A16 SCN4B SEL1L3 SERPINE2 SGPP2 SH2D2A SH3RF3 SH3TC1 SLC12A4 SLC12A7 SLC16A4 SLC6A9 SOX9 SP110 SPARC SPHK1 SPON2 SPRN SSC5D SYK SYT12 SYT9 TAGLN TCF7L1 TFEB TFPI2 TGFBI TGM2 THBS2 TIMP1 TMEM150A TNC TNFRSF12A TNFRSF1A TPM1 TRIM17 TRIM21 TRIOBP TUBB6 TXNDC11 VTN VWA5B2 YAP1 ZFYVE21

Column: Table1.docx-0-Symbol_1
Caption: Click here for additional data file
Genes (178): ABHD15 ABI3BP ABTB1 ACADS ACADVL ACP3 AP1G2 ARID3A ARPIN ARSA ARSD ARSJ ASB9 ASTN1 B3GNT9 C1QTNF2 C1QTNF6 C1R CA12 CASP4 CAVIN2 CCL2 CD151 CDC42EP1 CHST1 CILP CLU COL13A1 COL1A2 COL27A1 COL6A2 CORIN CORO2A CPNE2 CPT1A CPVL CRACDL CRACR2B CRYM CTSS CYBA DDR1 DEPTOR DGKA DGKQ DHRS1 DNAJC22 DOCK2 DUSP10 DUSP6 EDN1 EMILIN1 EPDR1 EPN3 EPS8L1 FECH FKRP FOXC1 FSTL3 GAD1 GADD45A GAL3ST1 GALNT6 GLI1 GLIPR2 GNG11 GPC4 GPNMB GPR37 GPX3 HAS2 HEG1 HLX HTR4 ID4 IER5L IFITM2 IL32 IL4R ITGA3 ITGA6 ITM2A ITPKB KCNH2 KIRREL1 KLHL36 LAT2 LDLRAP1 LMNA LOXL4 LPAR1 LRRC4C LSR LUM MAN1A1 MB21D2 MIPEP MPP4 MRC2 MTUS2 MVP NME3 NQO1 NRP1 NT5E NTNG1 NTNG2 OBP2A OLFML2A ORAI3 OSBPL5 PAPPA PBXIP1 PDGFA PEAR1 PGAP3 PID1 PLAU PLEKHA4 PMP22 PPIC PRSS23 PSMB10 PTHLH PTN PTPN3 PTPRR PXDN RAMP1 RBM47 RDH10 RELN RPS6KA4 RRAS S100A10 S1PR3 SCARF2 SCUBE2 SDC4 SDK2 SERPINF1 SHISA2 SHROOM1 SIPA1 SIX5 SLC31A2 SLC66A3 SLC67A1 SP5 SPSB2 SSBP2 SSH3 ST6GAL1 SVEP1 SYNGR3 SYTL4 TAFA5 TAP1 TAPBP TBX18 TGFB1I1 TGFB3 THSD4 TMBIM1 TMEM254 TMEM63A TNFRSF19 TNS2 TP53I13 TPST1 TRAF1 TRIL TRIM5 TRPM4 VCAN WTIP ZFP36L2 ZNF185

Column: Table1.docx-0-Symbol_2
Caption: Click here for additional data file
Genes (176): ACCS ADORA2A AFAP1L1 AGRN AJUBA ANTXR1 ANXA7 ARHGEF40 ASIC3 AVIL B4GALT1 BAALC BDKRB1 BDKRB2 BHLHE40 BOC BOK C1QTNF1 CARNS1 CASP8 CDC42BPG CDH11 CDH2 CEL CERCAM CHRNA9 COL11A2 COL6A3 COLEC11 CPXM1 CTDSPL CXCL16 CYBRD1 CYSTM1 DEGS1 DHRS12 DKK1 DNALI1 EFEMP2 ELMO1 ENDOD1 EPS8L2 EYA4 FAM110B FAM114A1 FAM120AOS FAM124A FBN1 FBXL8 FEZ1 FGFR2 FLI1 FN1 FOXI3 GALNT2 GBX2 GPX7 HECW1 HEXIM1 HLA-C HSD3B7 HSPB8 HYI IAH1 IFITM3 IFT43 IGF2BP2 IGFBP2 IGSF1 IL10RB IL11RA IL17RA IL33 INSYN2B ISYNA1 ITGA7 ITPR3 KDELR3 KIAA0040 KIAA1217 KIF26A KREMEN1 KRT17 LGALS1 LGR5 LHX9 LRP1B LRPAP1 LTBP3 LTK MARCHF2 MARVELD1 MCAM METRNL MTCL1 MYO3B NFKBIE NOTCH3 NPAS3 NPC2 NRIP2 ORMDL2 OSMR PANX2 PDE4A PDGFRL PDLIM1 PGAP6 PGGHG PHYKPL PLEKHG5 PLK2 PLTP PLXDC2 PNPLA3 POLD4 PPCS PRXL2C PTGR1 RAB20 RAB26 RAB38 RAB7A RABEP2 RBM24 RBPMS2 RELB ROM1 RUSC1 S100A2 SAMD14 SELENOM SERPINB8 SERPINE1 SFXN5 SGSH SHISA5 SIX1 SIX2 SLC10A3 SLC39A13 SLC7A4 SLC9A1 SMAGP SMIM29 SMIM3 SNTB1 SPATA20 SPOCD1 SPOCK2 SPRY1 SPRY4 SRD5A3 SRPX STARD8 SUMF1 SVIL TBX2 TGFBR2 TIRAP TMEFF2 TMEM100 TMSB4X TPBG TRABD2B TRADD TRIB2 TSPAN8 TTLL3 VIM VIPR2 VPS9D1 WWC3 XYLT2 ZC3H12A ZNF425

Column: Table1.docx-0-Symbol_3
Caption: Click here for additional data file
Genes (172): ABCA7 ABLIM3 ADAM19 ADAMTS2 ADAMTS7 AGA AHNAK AK5 ALKAL2 ANO10 ANXA4 APLP2 ARHGAP6 ARSB ATG16L2 ATXN1 B3GAT3 B4GALNT3 BATF3 BMP1 BOLA3 BRINP1 BTG2 C12orf75 CAPS CBR3 CD274 CD59 CEMIP CEP170B CHGB CHPF2 CHST14 CMKLR1 CMTM3 CNTNAP1 COCH COL4A1 CREB3L2 CRELD1 CRLF1 CST3 CTTN CXCL12 CYB5R2 CYTH3 DNASE1L2 DRAXIN DUSP3 DYNC1I1 EDN3 EFHD1 EVC FAM131B FBLIM1 FMN1 FMNL1 FNDC5 FOXD1 FSTL1 FZD7 GAP43 GBP3 GDF15 GFRA1 GFRA2 GJC2 GNAI2 GNB5 GPRC5A HBEGF HES1 HGSNAT HHAT HOMER3 HPCA HS3ST5 ID1 IFI6 IL11 IRF2BPL IRF6 KCNJ2 KLF2 LMF2 LRP1 LRP10 MAN2B2 MAP3K12 MCHR1 MEST MSRB3 MYO15B MYO1D NCK2 NFKB2 NOD2 NOTCH4 NPY NRBP2 NTAN1 NTRK2 NUAK1 NUAK2 PACSIN2 PCOLCE PDLIM7 PLXNB1 POLR2L POP5 POPDC2 PPL PPM1M PRCP PSMB8 PTCH2 PXDC1 RAB3IL1 RARB RBCK1 RBM3 RNH1 RPN2 RTL5 SCN9A SEMA3B SEMA3D SERTAD1 SERTM2 SFRP1 SH2B3 SH3BGRL3 SHFL SHISA4 SIAE SIK2 SIRPA SLC26A11 SLC27A1 SLC27A3 SLC39A11 SLIT2 SNX21 SORBS3 SPARCL1 SPATA2L SPEG SPON1 STAC TCTN3 TENT5C TESK1 TGFB1 TLR2 TMED1 TMEM150C TMEM253 TMEM59L TMT1A TNFRSF9 TPM2 TSPAN9 UBA7 UXS1 WHRN WIPI1 XYLT1 ZBTB46 ZDHHC1 ZFP36 ZNF467 ZYX

Column: Table5.docx-0-mRNA
Caption: Click here for additional data file
Genes (7): EZH2 GPR37 IGFBP3 IRF6 ITGA3 MRC2 SUZ12
